Paper: PMC1188246
Gene lists read by software from the paper's tables and supplementary files (Rummagene). Names were converted to human gene symbols, whatever the organism studied; row order is not kept.

Column: pmed.0020199.sd001.txt--Symbol
Caption: used to retrieve Gene Ontology terms, after genes expressed more than once were removed (**Dataset S1**)  Expression values and GO annotations for 650 sequence-verified genes discussed in the manuscript(409 KB TXT)  Click here for additional data file
Genes (367): KRT39, RAPGEF1, SLC13A3, LRRC8C, EGLN3, RNPEP, SFPQ, SS18, HBP1, RPS6KA3, GDI1, JAGN1, CPD, LMAN2L, GNPDA2, CCNL1, ADAM12, DAZAP1, DHX57, TAF4, PDIA3, PRKAG2, OSGEPL1, MTPAP, CLPS, NUP133, TLE4, IER3, ST14, IL1R1, NUP50, TIMM13, PURA, SYNPO2L, USP6NL, WNK1, FZD4, SPOP, PKM, CISH, KNG1, PABPC4, RASA1, EXOC5, KCTD20, GLIS2, CD55, RASGRF2, PSMD3, PLA2G2A, FMO2, MYBL2, ANK3, KDM2B, TNFAIP2, PSG4, SLC26A2, S100A6, ADORA3, CAPN1, CDKN1A, BHLHE40, SYNPO2, NAE1, PEMT, PRKD3, ZNF236, JUNB, MICA, XRN1, PLXND1, CD63, ZCCHC4, TMSB4X, STX16, CRYBG2, ZYX, INSIG2, HBA2, SERPINA1, P4HB, STAG1, GAS2, YME1L1, PSG2, NCSTN, HEATR5A, CYLD, TDG, ELF3, LEP, CSTB, CITED2, CCNI, GSN, SAMSN1, EYA3, TMEM132A, DUSP14, MAP4K1, MIEF2, DMXL1, TIMM17B, DCUN1D1, WASHC4, ENO1, EXOC3, RRM2, DVL2, CEACAM1, COL6A2, GNPNAT1, CSNK1D, MACROH2A1, ARHGEF10, NOS2, PLEKHO2, CCL28, SAT2, ALOX5, DNAJB5, ITM2C, LBP, ACTG2, PCBP2, XIAP, HNMT, PIGC, PDLIM5, ARHGAP29, PAFAH1B2, ALDH2, MIS18BP1, PPFIBP1, CLDN4, KIF16B, EIPR1, PSAP, BCLAF3, SLC37A3, BST1, PDZRN3, TFF1, SLC6A2, SOD1, RIT2, CDR2L, MMP2, ATP2B2, CBLB, CLTC, SETD7, GCSH, WAC, SLC9A6, TRAM2, SNRPB2, UBE3A, PTP4A1, GCKR, HAMP, MCAM, HLA-A, LRRFIP1, MYCL, FLNA, NME2, GLUD1, FAM149B1, RBPMS2, TCF21, RAMP2, EIF2S3, PRKAB1, DCN, RELA, CDK5RAP1, PARN, TNK2, SMAD2, DAB2, CLMN, NEU1, CCSER2, ATF3, HLA-DQA1, HMGB1, TSHZ2, EIF1B, MMP12, PRKCB, PPP2R1B, PFN1, CTSA, ACAD8, MDH1, HMOX1, SPARC, RCC1, CPSF6, ACSL1, NDUFB4, PRKAA1, CYP19A1, CNOT9, RPL17, IFT122, TNFSF13, ACVRL1, RAB40A, COL15A1, MYLK, PPP2CA, MAFF, LTB4R2, ZFP36, VPS13D, RAP2B, ARHGAP8, PHLDB2, PRLR, AP1G2, SPATA7, FBXW2, MUC1, ANGPTL3, AP3S2, ROCK1, GCC2, RAB8A, FANCF, XBP1, PRKCH, PIP4K2A, DYRK2, SEC22C, SEL1L, KLHL28, C1GALT1, TNFRSF10B, FMNL1, PSIP1, TRPM7, SIPA1L3, OSBP, GRIA4, LIFR, PDCD5, OAS2, STAT5B, PLAUR, ESRRG, FNDC3A, KIF5C, CSH1, RDX, NLK, ADGRG6, LRP8, PLCB4, IPCEF1, DTWD1, ITGB2, TIMP1, CENPE, FLOT1, P2RY14, NEDD9, PKD1, BCL2L11, CFB, GBP3, MICAL2, KIF1B, ZNF24, CLDN3, HLA-DRB3, RDH13, PIK3R2, PNRC2, DDT, MAP4K3, PICALM, CSDE1, USP15, TRIP6, CIC, RCOR3, ALG6, PFKP, L3MBTL2, BASP1, OSBPL3, MANEA, OCLN, ANXA4, C6orf141, BCL9L, STOM, SERPINH1, S100A11, MASP1, AKAP8L, INIP, ALB, TNFRSF6B, RAD1, DHRS9, FZD6, DLAT, CRCP, SLC39A9, ZSCAN12, CHST1, TAC3, UBE2I, CASK, CDH11, COL8A2, GPRC5A, CHUK, FOXF2, UACA, S100P, ATG3, GNS, ATP1B1, SF3B5, NAMPT, PDIA4, SGPP1, C5, HLA-B, KCNS2, TRPV1, SUPT16H, ASS1, SCN7A, ATP7B, PROC, CAMTA2, SANBR, MUC13, ATP1B3, IGLL1, FRZB, KMO, DUSP9, DNAJC5, IFITM1, SHB, STRAP, ALOX5AP, DEPP1, ZMYM2, NECTIN3, B2M, CD36, COL6A1, COL21A1, MTX1, C2CD2, POGZ, NDRG3, CYTH1, SYNGR2, CAPNS1
